Source: Rummagene, which extracts columns of genes from supplementary tables. Genes are given as human symbols even where the study used another organism, and not in the table's order.

Genes (10): CTNNB1 CYP2E1 ESR1 IL6 MAPK3 NR3C1 PPARA PPARG PTGS2 TNF
Column: jir-18-7529.nxml-Table_3-Target_Protein_Name

Paper: PMC12166955
